Paper: PMC6096688
Gene lists read by software from the paper's tables and supplementary files (Rummagene). Names were converted to human gene symbols, whatever the organism studied; row order is not kept.

Column: 11696_2018_Article_533.nxml--No; 11696_2018_Article_533.nxml--Baffle_configuration
Caption: In five cases, singular baffles of number J = 4, 6, 8, **1**  Configuration of the vertical tubular baffles used in the study; fulfilled condition JB/D = 0.4C1C2C3C4C5C6C7C8C9C10C11C12C13C14C15C16C17C18C19C20C21C22C23Planar baffles
Genes (13): SUPT20H, C9, NUCLEOLIN, C3, C4A, C6, TBL1XR1, C12orf57, PLAC8, C5, C2, BBS9, C7
